Paper: PMC9241446 (part 8 of 50)
Source: Rummagene, which extracts columns of genes from supplementary tables. Genes are given as human symbols even where the study used another organism, and not in the table's order.

Column: DataSheet_1.xlsx-Supplementary_file_1-Unnamed_16
Caption: R-packages limma (28) and clusterProfiler (29) respectively. The gene set libraries for GSEA ( **Supplementary File 1**)  Gene set library for GSEA  Click here for additional data file
Genes (1983): CCN2, OTC, NOP53, SQSTM1, RAB5A, AGT, KHDRBS1, CNOT9, SDHAF2, AGMO, INPP5K, CYP4F12, TRIB1, C3AR1, LTA4H, NALF1, MRM2, CSRP3, EPPK1, ARHGEF5, NBR1, TMEM87A, SPINT2, HGS, IL5, MTMR2, BCAS3, COPS9, MRPL23, PTPN3, COX7A2L, SUFU, NCR3, NEUROD2, SCN1B, APOBEC3B, ARHGEF2, RAB35, P2RX7, GBP4, TPP1, LARGE2, AKR1C3, SOD1, CASP6, BOP1, CRLF2, PDSS1, CENPH, LAS1L, AKR1D1, ID3, PHOX2B, SPOPL, LGALS3, FBP2, TMBIM6, ATP6V1A, DUSP7, PFKL, POLK, TGFBI, RASD2, RASA1, ERCC4, RGPD4, LRFN1, HAP1, CLDN3, UBE2M, CARM1, MESP2, SLC5A7, C1QBP, INCENP, ADCY5, SCIN, MMRN2, CCL3, SOX9, IDO1, ERP29, NEFH, ALDH18A1, MLPH, PGAM4, DRD4, IWS1, TBL1XR1, P2RX3, TNFSF4, CACTIN, NRBP2, PTPN7, CD40, SYNJ2BP, PLOD1, CAPZA1, TP53BP1, VPS36, MID1, PTGR3, RETN, EIF5A2, DNAAF6, UGT2B4, S100A12, CCDC8, NME7, LIN28A, CDC42BPB, EEF1A2, TNFSF8, PECAM1, FXYD4, LARGE1, SYPL2, MDGA2, ELAPOR1, IL12A, MYRF, MFN1, ZNF157, FGFR1, ZNF358, PPP1R12C, PLA2G5, PABPC1, KCNJ2, OR7E24, PIK3C3, SOAT2, GOLGA8O, SLCO2A1, PIK3R1, USP14, IL2RA, NCSTN, ATG14, PDPN, STRAP, RNF20, TUBGCP4, ZMYND10, ATP1B1, DOCK8, VAV2, CNTN4, DMTF1, NOL3, BOC, AIMP1, ZDHHC1, MAN2C1, OTUD5, RCC2, SAA1, SOAT1, RAB11FIP5, PDCL3, PIK3CA, SERPINE1, KCNK2, RAPGEF3, CD226, CCDC40, S100A8, ACSM3, MIS18A, TSLIG3B, IFT27, PARP8, DDAH1, FITM1, SNW1, CACNB4, CUL4A, SCN10A, TMEM87B, KLRG1, DOK5, DIO2, PRDM10, ATP2C2, CATSPERB, LOC102724971, UPP1, ZP4, HIPK3, AP3S2, KIF5B, FGF7, OR4K14, RAMP2, BLNK, NOX5, CCR6, RGS8, TRPV1, TTPA, VAMP7, NUP98, XRN2, GH1, STX1B, TSSK4, FAM20B, GNG4, BET1, PUM1, NFKB1, GPRASP3, OXTR, SLC25A20, GLS2, DRD1, MAPKAPK3, SRSF9, MYO3A, RBBP4, MAD2L2, AAK1, POLR3G, CFHR1, SCP2D1, POLE3, PRKN, SMAP2, VTN, STMN2, CNTN5, RHEB, WASF3, PLTP, RFFL, WNT11, ABCA4, MT1F, CACNG3, PF4, SOS2, COX20, SRP14, TRRAP, DLD, NUP54, SBNO2, TEX19, ATP1A3, DPEP1, DPY30, MAP6D1, AGTR1, DTNBP1, PIM1, GPR143, ATP5MG, IFT88, SP1, BIRC5, PIN1, RALA, PLXNB2, GSTA2, GPD1L, GTF2I, CCL15, NOTCH2, ACLY, GUCY2C, SUCLA2, GRK2, KIT, NRAS, LAMTOR3, CD2BP2, LDLRAP1, CUTC, ST20-MTHFS, KIF5C, CACNB1, CD209, NUDT16, SLC30A10, FKBP1A, ZNF385A, GSTA4, CHMP4C, MAPK1, NDUFS5, SLC26A6, CLK3, TIMP4, C1QB, CYP27B1, SCG2, TNF, PKN2, VEGFA, KIF5A, SLC25A13, BST1, NMRK1, NOS1AP, ERN2, CPEB2, MDM2, MRPL32, CXCL13, MEX3C, CNTFR, TNIK, PPP1R13B, MMP13, MTF2, GYG1, LAMA2, PRDX1, ERN1, PRKAR1A, CRAT, POLR2D, AKT1, ACO1, RAD23A, NUDT15, ARAF, MGLL, CEMIP, ACOX1, ENPP2, PFKFB1, TOLLIP, WDFY1, GHRH, MT-ATP8, KLF4, CAPRIN2, DGKD, ERCC1, CYCS, MSH5, MEGF8, HNRNPL, TUBGCP5, H4C1, ATG13, RRP15, ABCA12, TGM2, SETX, SLC17A8, LSS, NDRG4, ACSS1, ORAI2, SLC22A1, LTF, LDHA, NKX2-6, GRPEL1, CLEC4A, PID1, DUSP26, SOX5, CT45A8, TF, TRAK1, FCN1, ARHGAP30, DCLRE1B, CCAR2, IRS1, HLA-DRA, IFITM1, ULK3, GPNMB, MRPL15, WNK4, PHKG2, SUB1, ERAL1, DNMT3L, TRIM54, PIGS, TRAF6, GRIN2B, CLASP2, GPAT4, FFAR4, KAT2A, TAAR2, POLR1E, PCGF1, LPIN1, IFNE, UBE2N, OR56A5, PTGDR, BMX, RPP21, POGLUT1, BOK, ALOX5, ALKBH1, PDCD6, PSMB8, TRIM37, PPP1R1B, CCPG1, HSPA14, CUL3, MAPK8IP2, SOX11, UGT1A9, STAM2, RAD17, ADAMDEC1, LEF1, RRAGD, EPHA2, BHLHE41, VAMP3, SEMG1, TRERF1, MYL9, REG3A, DLC1, TRMT112, RGMA, GRB2, PAEP, HPGD, CDC6, SKP1, SELENON, IFT57, GOLPH3, FOXA2, CNOT8, CENPS, STAMBP, COL1A2, COQ8B, PON1, MTHFD2L, DYNC1H1, PSMC5, TIPIN, DAGLB, DLG1, CCDC3, RASGRP4, PPIA, PDZK1, INTS13, CUX2, TP63, RPS28, SUV39H2, CDK5RAP2, NSA2, REG1A, PPT1, BCOR, VTI1A, TLR9, UAP1L1, FITM2, VAPB, NET1, GAS6, CRH, TBC1D25, CCM2, ACSBG1, PRKD1, LRP1, NEDD4, AIMP2, SCLY, SRC, ABI2, SLC25A42, RB1, RBCK1, PRRC2C, KPNB1, GDNF, SFRP1, ERBB3, BARD1, MDFIC, KANSL3, SLC27A2, FIGN, AVPR2, UBE2T, ACSF3, NECTIN2, SH3D19, PLCB1, BACH1, SCGB1A1, USP17L2, ASL, ATP5MC3, RAD51B, UBASH3A, SPPL2C, HES5, MRAP2, WDR83, TUBA4A, GAGE1, RAD51C, IL23R, SLC5A4, ESR2, ZDHHC11B, ASCL1, PTPN9, CD27, IFNB1, SIX4, PRTFDC1, RASA4, SOCS2, ALDH7A1, COL5A2, EREG, EGFR, C1QTNF1, EP400, MTOR, VANGL2, KDM1A, STAT5A, NEMF, ODC1, SYT7, HSPA1A, ST8SIA6, B2M, ACOT4, ATF4, DGKG, SRSF3, SLC25A33, UBE2V2, GPD2, TRMT6, ATP7A, PEX14, GPD1, PDE1B, SARNP, RAB34, DGKA, ERLEC1, EPHA4, CDC27, OR5T1, RAB1A, NGFR, MBP, SHH, BSCL2, CXCL9, CD4, SMCR8, RTN4RL1, SIRT1, CALR, TRIM16, SEL1L, DOCK2, ATP11C, KLF2, SLC25A10, FXYD1, PIEZO2, HAT1, LAMP1, POPDC1, APH1A, TERF2, HIC1, BMP6, IL12B, DHX58, SQLE, FHL1, NME1, RARA, CORT, LEO1, RANGRF, NMUR2, TCHHL1, HMGCLL1, SLC27A1, TAOK2, TMEM63C, MSRB1, AMDHD1, MOCS2, DLG5, ATP6V0D1, SCN2B, MAPK13, LRP2, ESAM, PSAP, MCTP1, EID1, CDC16, ALDH1A3, PDE3A, STX17, RPA1, CYP11B2, LCN1, ZAP70, PYCARD, CLU, MSH4, ACOT2, PRIM1, TLR8, BCKDK, NFATC2, PFKM, KIAA0753, OPHN1, KCNJ3, FBXL3, SLC1A2, TFB2M, PDCD4, ATF5, PKP2, PPA2, CDK6, KBTBD4, EPS15, SELENOP, IL4, EIF2AK3, COPS8, VIP, NOTCH3, MGAT5B, APOBEC3A, NDUFS1, PDE9A, S100A9, SELENOK, DAB2IP, PSMD11, LGALS9, CDK5, PLIN5, SMDT1, GLA, ITGA10, ITK, TNFSF9, MET, HNRNPU, NDUFB10, NF2, LAP3, B4GALT2, FASN, ATP6V0D2, LRFN4, NEU3, CDK12, CUEDC2, NUPR2, VGF, SLC26A7, CXCL12, ALDOC, SBDS, PEF1, SPATA13, NOP10, ADA, KCNS1, ANGPTL3, CNOT2, HS6ST2, ST8SIA5, CDC20, RPL26, BCR, JPH2, ATG2B, CXCL11, ZFYVE16, PSMD10, APOE, NPHP1, PCDHB2, CCNT2, NLRP13, HM13, PPARG, PDGFD, MT1G, ZPR1, ETAA1, SDF4, BECN2, APEX2, PPFIA1, TLR4, ADCY10, CACNB3, PPARD, IL21R, FXR1, SPTSSB, ITPKB, FAM3B, TRIM27, TRIM17, SLC12A9, OSM, DGCR8, KIF2A, SDC4, YEATS4, HK1, TP53, CEBPB, ATP6V1B2, ADSS2, LARP4, SEH1L, AMOTL1, P4HB, EDNRA, MARVELD2, ADRA2A, SLC18A2, DHX9, HOOK2, LAMB1, TNFRSF21, APOC3, MYL2, ACOT1, KIF18B, MCUB, RBBP5, RAB3GAP2, CEACAM5, MYC, KDM4E, SLC5A9, CNGB1, WDHD1, COL4A2, PFN1, GPHB5, SERPINI2, METAP1, RHCG, RAB32, FGFR2, PAX2, MSH6, PLA2G10, CTNNB1, SEMA5A, FAM168A, WDFY2, VPS25, C4BPA, VEGFB, CD81, SLC5A11, YAP1, MFN2, GDF5, PLG, PNPLA4, EEF1A1, TLR2, MYO3B, TRIP6, TCF4, FDX1, SLC19A1, NTF3, NUP155, NHP2, EAPP, SPDL1, BMP7, RACK1, WIZ, NFKBIB, IL23A, NUP205, IGF1R, SIX3, SEC22B, PRKAA2, GAPDHS, RAB17, TMEM216, WT1, MAVS, RNF185, FCGR2B, GGA3, STX16, PCP4, IL12RB1, NUP93, CPEB1, SLC25A32, PES1, PSMC1, ANP32D, KAT6B, FBXL5, CANX, TAL1, DNM1L, FGA, RRAGA, HOOK1, IRF3, VPS35, POT1, TKFC, GSTK1, ADAM8, GAPT, LNPK, MAPKAPK2, TLN2, TLR1, CCL5, RTN4, ELF4, ZKSCAN3, RCHY1, ATP4B, HSD17B12, RAC1, SLC7A10, TGFBR2, LPAR6, HPSE, CTRB1, HLA-G, BAX, CITED1, CATSPER4, MAP1B, PKP1, DCPS, ADAMTS9, KIF16B, COPS5, FGFR3, ERO1A, CDA, CYP11B1, CBR4, CX3CL1, ID4, ARF1, SFRP5, BMPR2, PRKG1, OTULIN, MYF6, EIF6, TEN1, CDH15, ROCK1, TOB1, NLRP1, ADCY1, CHMP6, TTLL4, PC, PRXL2B, PYDC1, ADAMTSL4, STXBP5, DERL2, SOCS3, CUL4B, DHRS7C, PIAS1, PIGL, MCTP2, GPX6, NFKBIA, HAVCR2, POLD4, TNRC6C, RNPEPL1, PER1, TDO2, B3GNT9, TERF2IP, GSK3A, MRPL10, CCNH, ABCE1, GAK, NRP1, PCDHB5, IAPP, CDKAL1, DLL1, ZNF830, PPIB, PLP1, TECR, PLPP3, DNAJC6, NRG4, GAR1, NFE2L1, NSFL1C, USP1, CENPI, SEMA4D, OPN1MW, HES1, MBOAT2, AGRN, RAMP3, TMEM161A, CRIPTO, CNOT3, FES, RBL1, AJUBA, HMGA1, DYNC1I2, MYL3, SGK2, RUFY3, ITGAM, SEMA3D, GEMIN5, CAPN10, KLHL41, BPI, CCNE1, ID1, ME1, ADAM9, SHANK2, MIXL1, DDX39A, RAD51, ADAM17, MAPKAPK5, PRKACA, DMXL2, RAB7A, UBE2D3, SLC25A36, STIM2, MYH6, VCL, TBPL2, GNL3, FSCN2, ACSS3, TPM2, MUTYH, KYAT3, SLC19A2, HIP1R, RGS10, APC2, BTC, PIK3CB, CYP1A1, NOD2, VPS28, WDR81, ZNF304, STX1A, NF1, CEP83, APLNR, SNX16, BCS1L, PINX1, TRIM6, DDAH2, TMEM230, PEX12, NIP7, APOD, TRMT61B, RBM14, ABCC1, MYADM, CYFIP2, GCLC, DISP3, KIF20A, JAK3, ANO6, POLE4, OBSCN, WNT9B, DLL4, INHBA, HSPE1, LFNG, WDR35, SDCBP, CYP2S1, H2BC21, METRNL, COL3A1, FYB1, CHST14, IL1B, SUPV3L1, CNTN1, SLC23A1, CDK5R1, COX8A, ROR2, TIPRL, AIM2, GRIA2, AKAP8, RAB33B, CAMK2A, PNRC2, HRH4, ACMSD, IL1A, IMPDH1, SH3BP5L, FBL, RPS6KB1, LONP2, ACVR1B, CYSLTR1, BMPR1B, SNRPF, MUSK, SRGAP2, CHRNB1, GRIN1, DISP1, STK11, ESRP2, DDIT4, AP4M1, PSME4, KIFC1, CCN1, BRCA2, PFN3, PAFAH1B1, RAB15, AKT1S1, LPIN2, RIMS1, TAGLN, DISC1, NEK10, LAMP2, RPL3, PDE3B, NUP210L, GABRG3, PPP4R4, P2RX2, PIGN, LUZP2, MFF, SALL1, SAFB2, SMS, GSC, ANLN, FBXO10, OR13F1, IGF1, ARHGEF7, XCL2, NCAPD3, CALM1, ZFP36, CLDN15, SEMA4C, GPRIN1, UMPS, VAMP2, EXT1, DAO, ACAT1, PPIF, ZNF703, SLC9A9, MSX2, DHRS9, HRC, CALM3, AGTR2, MAPK14, ITGAV, IL6, NEUROG1, SMYD1, MEIS1, RAF1, BEND2, TBX20, RUNX2, JAG1, CP, TEFM, SIX1, CTH, HMOX1, CLEC4M, APCS, DECR2, ABHD5, CAV2, GH2, DSCAML1, COX5B, B3GNT2, DDX39B, ABRAXAS1, ENPP7, POLR3K, TPPP3, ALDH4A1, CHSY3, ITGA6, SF3B3, TLN1, PNPLA6, CPTP, DHDDS, EPHB4, PTF1A, RFX8, PTPN6, DUSP21, ATP1B2, HOXA7, MAGEA3, TRIM11, GSK3B, LAMP3, TLR5, PIK3AP1, ODAD3, CRK, GOPC, SNTA1, PPM1B, TRIB3, FAS, MAML3, NOL8, TACR2, LYAR, SYTL4, SKAP1, CYLD, RPL28, DPYSL4, USP6NL, NEK11, ALOX12B, TH, SLC17A3, SLC7A9, PRKAR2A, RHOU, IMPACT, OR56A1, CASQ1, GLUD1, PML, POLR3D, THRA, PLAAT3, MAPK12, NXF3, EHF, RUNX3, DDR2, TFF3, TIPE2, EMD, CTNND1, SPIN1, MMS19, ATP6AP1, ANAPC5, EID2, DCDC2, RPL11, CYP2C9, FGF8, CLCN6, TMEM102, ATP1A4, TGFBR1, PTK2B, MOSPD2, LEP, GNPAT, IL17F, ANK2, SLC7A11, SLCO1B3, SLC8A3, NIBAN2, GPER1, FXYD2, HCN4, AHI1, KARS1, TMEM106B, CPD, SGPL1, MELTF, RIPOR2, NLGN1, CLNS1A, C4BPB, BEND3, SLC27A6, COL5A3, MAPT, NR1H4, SEMA3G, EPHA1, COPG1, SH3BP1, SCNN1G, OBSL1, SELENOW, SCNN1B, TCL1A, HBEGF, FLT3LG, PUSL1, C1R, AMELX, FCN2, PAX8, VPS39, ACSM2A, GOLGA8F, MCM4, ABCG2, STX7, POC1B-GALNT4, RETREG3, MTHFD2, MT1B, PROS1, CLASP1, KCNE5, DSG1, BMP5, CCT6A, VPS4A, KCNK3, PYCR3, SLC12A2, RNF222, MAN1C1, DRD2, SLIT2, STAP1, PAK3, RAMP1, MPDU1, MYL6, PASK, POLR3H, FOXO1, SYT14, EZH2, SGK1, INTS5, DDRGK1, ADCY2, PYDC2, OR5A1, ATM, PMAIP1, TAF8, KDR, CNOT4, MT3, AK9, ZNF675, ENG, TADA2A, TOP1MT, RPS3, ACER1, APC, TG, UBB, APLF, FOXA3, MAPKAP1, MYL4, MAGEL2, JAK2, GCM1, ADTRP, POLE2, RGCC, LATS2, AKR1C4, TERT, CDO1, DTX3, TOPORS, CPEB4, CCDC22, LILRB2, SPRR2G, UQCR10, G0S2, CHMP4A, KCTD13, GALNTL5, ASAH2, UBE2V1, CENPK, RRAGC, YOD1, PDE4B, CARD14, BNIP3, RPL12, REST, SRSF7, RAB21, RHOJ, STIM1, EEF1AKMT3, ZNF335, F2RL1, RAB3A, DDB2, ACVR2A, TRPV5, NUP58, CHADL, CHMP3, ACADS, XPOT, PPP1R3F, OR56A4, GRIK2, BUB3, ALDH6A1, LALBA, LRRK2, ATG12, TXN, CENPM, SGO1, PGP, STAB2, PRDX6, TFG, LRP6, NR4A3, ZW10, DDX51, CSPG5, PHIP, NDUFS2, ACVR2B, ABCG1, PTPRC, NFKBIE, RASL11A, H4C2, DAXX, SGMS1, PIM3, FBN2, ASF1B, GSTT1, NT5C3A, MT-CYB, TSPO, STXBP1, ALAD, SLC26A9, YME1L1, ORAI1, DGKH, RYR2, RNPS1, DGKB, CD36, LEPR, RELA, CATSPER2, LMOD2, C8A, SMG6, SASH3, HSPA1B, GIPC1, FOXC2, ILK, BAIAP2, CHST6, KLHL9, GTF2H4, TRIM14, PROZ, LHFPL2, FMOD, KCNQ1, ARV1, EFNB2, SOX7, NSMCE2, COL12A1, TEK, SP100, COPS6, ARF6, HCN1, CRY1, APLN, ATP13A4, SLC2A8, TRIM13, MAT1A, IL6ST, ULK1, POLR3E, GEMIN6, NUP35, GPAT3, STEAP2, UGT1A8, BCL2, RAD9A, PI4K2B, AQP1, FRMPD1, NDUFB8, RHOC, KIF4A, PROC, RPL27, HLA-DRB1, MYH8, SKIC8, NUPR1, SST, SNRPE, NDUFAB1, SOX17, CASQ2, NSMF, NIFK, NODAL, FOLR1, FAAP24, ARC, GPIHBP1, HTRA2, APOA1, ENPP1, GSTA1, FKBP5, SHTN1, RBX1, GTPBP2, CYP39A1, CPE, LEPROT, DNTT, SCN3B, NKX2-5, CDK2, DGKQ, ATG4D, GUCA1B, SELL, GATA1, CTSZ, BMP4, ABHD17A, AGO4, P3H1, CTTNBP2NL, B3GNT5, TCAP, ASB9, BOLL, TMEM33, BIRC2, CAMK1, PTK2, APOC2, ALK, TDRD12, MYH11, PPP3CB, OAS2, ERBB4, HEYL, SIRPA, LHX1, PGLS, EVI2B, NES, MAPRE1, DCSTAMP, CDK4, PALM, PDE4A, SIK1, HNRNPC, ERI2, MYH3, HEY1, GREM1, GALNT12, A4GNT, ISCU, ALDOA, PTEN, AMD1, DGKE, PPAT, SRD5A1, MELK, PPIL4, ZC3H11A, UBE3A, PREX1, SLC12A1, MAPK11, FRK, STX5, GSTA3, ARHGEF6, HNF1A, TUBB2B, PINK1, BAK1, LIN28B, COL1A1, KIF9, TLR7, SIRT2, DAND5, ARL2BP, RAD51D, SLC1A1, CCND1, PAPSS1, PPP2R5C, FLT1, CD44, GUF1, PHKG1, PSMC3, ARL6IP5, SLC30A1, SLC25A38, STX4, PIGH, EZR, SPOUT1, STAG3, FGF10, PRKAA1, PPP1CA, DDX3X, PARP9, UBQLN2, HRG, AKAP13, CDK16, ABL2, GJB1, ADRB2, WNK3, FBP1, GC, GRHL2, TRPM4, TACC3, KIF20B, CEBPA, CRKL, STT3B, OR4C16, ORM1, ISG15, COL5A1, SERPINB13, PRPF19, PPARGC1A, PSMB11, RBPJ, ADCY4, SFRP4, ULBP3, MADCAM1, MYO1G, CRHBP, ASB5, TGFBR3, SLC24A1, KITLG, PROK2, AKAP6, CARD16, CALM2, DOCK1, EXOSC9, PLPP6, ETFDH, IL31RA, GTF3C5, GDF10, MAN2B1, XPO1, ELF1, SOX8, TAF1, KCNE1, NOL10, HMBS, OPRM1, NUP62CL, ITGA2, LRRTM3, HKDC1, GTF2A2, CREBBP, BCL2L1, FDX2, TRAFD1, P2RX4, MT1E, MACROH2A2, EPM2AIP1, APOA4, STX6, HNRNPA2B1, ADGRB1, RHOB, SEMA3A, PLA2G3, DEGS2, FGFR4, CRYAB, PTH, PDE6A, SMARCA4, UQCRC2, HIPK2, KCNH2, RICTOR, VIM, ALG12, TARDBP, ATF2, INS-IGF2, SKI, NECTIN1, PLA2R1, EPHB3, SUPT3H, TPM1, CXCL10, NFE2L2, ROPN1, MYCN, SLC9A1, KCNMA1, PLXND1, SMOC1, HYAL2, KAT2B, RPS27, DENND1C, SLC1A3, MRTO4, RAD52, CEACAM1, INTS6L, PLA2G4B, LAT, HOXA11, EDAR, ZFYVE9, GNG13, HTR2C, CYFIP1, IL3, CCDC88A, GALNT1, MNDA, SCRIB, ZNF93, CPEB3, FADS2, UQCRC1, PNKD, IREB2, RGS3, ACP1, VN1R2, RHCE, ADSS1, ARL2, CHAMP1, ARFIP2, ARHGAP12, IL36RN, GALK1, IL2RG, ID2, FOXP3, SLC39A10, HPRT1, GHSR, CDK10, CD200, ATP5F1A, TRMT1, PSMD13, SLC6A4, CNIH3, SFN, NLGN2, LCE2A, HNRNPD, CXCL2, SEMA4G, ADCY3, MYO6, ORAI3, GRM8, TIMELESS, UGT1A7, LEMD2, VAMP8, RPL29, EXPH5, CTAGE9, IL7, MAPRE2, RAB8A, TFAM, MC1R, CNTF, CDC25A, IRF8, KPTN, SLC26A8, PLCD1, SLC9A6, SHKBP1, HDAC6, CD9, CLPX, ADARB1, C2CD2L, DPAGT1, CDK13, GCK, G6PC2, RECQL5, DVL1, CSPG4, NEURL1, SCN8A, HAND2, TMEM129, CD6, EP300, IFNG, PTGS2, ALOX12, EXTL3, ITGA7, NPHP4, AKAP9, GTF2H5, BMP2, RIOK2, MAPK10, EPGN, ANK3, CLCF1, PRKCZ, ACOX2, DKK3, PLXNB3, TSG101, NDEL1, GRM5, ACKR3, CYP1B1, TAX1BP3, ABL1, BLOC1S3, AVP, TLR3, LMCD1, CDH11, BAMBI, NLRP3, EPHA3, MYLK3, CD274, RHNO1, PPM1F, MCPH1, GTPBP1, SLC9A3, CHMP4B, PKD2, KAT8, SELENOS, RAN, FER, ACADL, APP, MCM9, CYP3A4, PSME3, PAF1, MVB12A, SDC1, AKT2, KBTBD8, CFC1, HDAC5, DES, ALDH9A1, DEFA1, DLG4, MAD1L1, METTL14, GALNT2, MAD2L1, POLA1, CHORDC1, MSX1, PIBF1, MIMS2, CNOT7, MYB, TNRC6A, UBTF, ABCB11, PDE8A, CERS3, DMAP1, IFI16, ANP32E, PPP1R15A, CSNK2B, MED12, SMPDL3B, HBB, NOD1, CD40LG, RBL2, SELENOT, FXYD7, XRN1, SHOC2, OPTN, PAGR1, BCL3, AMOT, HOOK3, PDCD10, AXL, MZB1, ACVRL1, PHPT1, PSMC2, SLAMF6, TSPAN7, TYRO3, ERCC2, TAOK1, AIDA, KCNK1, IFT43, B4GALNT1, CAMSAP3, CHMP2A, C1QTNF3, UBA52, TFAP4, CNOT10, ITGA8, IVD, BRSK1, PARK7, INS, PPP1R3C, SLPI, CT45A6, TOX3, CDK1, SAXO1, SMO, AVIL, PNP, BTK, BCAT2, PEX2, DHFR, ADAMTS3, NT5C, ARTN, CD28, ASPM, BMPR1A, L2HGDH, SPRY3, CARD11, MYF5, COL9A3, CMPK1, NCF1, CDK9, CLTRN, RBM22, ATR, MYOC, BRWD1, MLXIPL, KDELR1, WAPL, HTD2, SLC5A8, ATF6B, MAML2, CREB1, SLC39A13, ITGB1BP1, LDB2, ELF2, S100A6, LYVE1, AGO3, SCARB1

Column: DataSheet_1.xlsx-Supplementary_file_1-Unnamed_17
Caption: R-packages limma (28) and clusterProfiler (29) respectively. The gene set libraries for GSEA ( **Supplementary File 1**)  Gene set library for GSEA  Click here for additional data file
Genes (1911): HAND2, KCNMB3, MCL1, FCN1, NFKBIE, ODC1, RAB8B, HK3, CHRND, TIMM13, PIK3R1, SALL1, CYP4X1, TYK2, DDX19A, PANK2, MT1G, RBPMS2, BCL6, CAMK2B, SPINT1, BIRC3, FKBP5, MOCS3, TOX3, DRD3, HCST, GNG13, RBM22, IL1B, CTXN2, CDK5R1, BMP2K, CD34, GAS6, CDH3, TBC1D9B, SIK1, CEP43, POGLUT1, OTC, PPARD, FSHR, RPS21, DVL1, BOK, TBX21, NEDD4, ABCA12, KIF16B, GPAT4, PDE4B, UBD, ENG, GSTA1, IL6, CRY2, ACOX1, TNFRSF11A, IL1RAPL1, ZNF385A, IFT46, NSMF, SULT2A1, PDCL3, ATP6V1B1, RAB31, ACOX3, NEURL1, PPP4R4, LOXL2, HAX1, PABPC1, NPPB, SLAMF1, ALDH9A1, NUP98, SLC1A2, PIK3C3, PML, RPS6KB2, CACTIN, NUP50, MFSD2A, CDK5, HRG, ACE2, BIN1, HSD17B4, PPM1D, KCNK4, GHRL, PPIH, ETAA1, MMP9, NLRP10, TRRAP, KIF20B, MCTP1, ADAMTS7, RAC1, CAPN3, MIMS2, PINK1, LTB4R2, CYP11A1, RTN4R, CD2BP2, SLIT2, VAMP3, BTG1, PLA2G4B, TLR2, ANKS1A, IMPDH2, TAB1, LARP6, PIR, PARVG, MAP3K7, GUCY2F, XPNPEP2, PTGER4, ALDH1B1, EID2, STAU1, CCDC78, NR4A3, CCNI, HAND1, DBF4, IL12RB1, OR6C2, KRT16, GSAP, TADA2B, SIX1, MT1H, TCF21, TLR8, ACSS3, RAB7A, CARM1, UBQLN1, FITM2, SETX, SOX8, TRIM35, MYBL1, YWHAE, NDUFS1, CCL5, CNIH3, ARMC3, MAPK8, ALDH5A1, TNFRSF4, ATP10B, LPIN3, HSF1, ID3, CCR6, NELL2, ARHGEF4, TG, SIRT1, LRRK2, CHST12, GOLPH3, CELSR1, PGLS, CD244, NFE2L2, CAMK1, INPP5A, GSTA2, SERPINE3, CENPI, TFR2, KCTD17, RPL28, MCM5, RFWD3, PM20D1, OBSL1, HCLS1, CD44, RFNG, EID1, MYH3, ZNF830, IL4, GABRG2, CEACAM1, ZFYVE16, CXCL10, RARA, SLC5A9, DCUN1D3, CYP11B1, TCF7, KAT6A, INPP5K, CHI3L1, PPP1R3F, SHANK2, SLC25A12, KCNJ2, P2RX2, PRKCQ, PPID, L1CAM, SELENOS, CDC45, NR1I2, GBP1, OR56A1, KDM5D, ALDH7A1, ALPL, POLR3E, C1QC, PNLIPRP1, BACE1, ADCY3, S100A4, MSX1, PLEK, ABCG2, CRELD1, ADAM17, BRCA1, CLIC2, PIN1, PAOX, CNOT4, H4C7, P2RX7, F2RL1, ERP44, RAB7B, CENPL, AFG3L2, GAPDH, CYP21A2, SFRP1, IHH, CLTC, HCN2, AGT, CCT5, EIF4B, BIVM-ERCC5, ALOX5, HSPB1, JMJD1C, MRPS5, AGO2, SOX17, PSMC3, TGFBR2, DGKI, COX20, DGKQ, TP53, GPR143, PPP1CA, OPRD1, TSSK2, ARHGEF2, TFAP2A, S100A6, HNRNPC, NLGN1, TRIP12, ZFP36L1, GPR22, ARF6, OPHN1, SCN4B, MFAP2, RNF7, TWIST2, ATP1B1, MYH2, EVI5L, SYT8, TLR4, PLAAT3, TIMM23B, CSF1R, TRAF6, RBM25, TSR3, MORC3, ANO4, SGCZ, WNT4, MYL2, CHMP4C, C2CD5, BBS4, PSMC6, VPS36, PC, JPH3, DGUOK, PFKFB1, RPL10, PPP2CA, LEMD2, ATP5F1A, AMOTL1, PROS1, PLCD1, UBE2U, EI24, CSPG4, PGAP1, NDNF, SLC26A5, HLA-DRA, ZDHHC18, RPTOR, NME2, SCG2, VEGFA, KAT2B, STK25, FADS1, E2F1, MAPKAPK5, GLUL, BIRC2, TWIST1, SRRM1, ADAM8, COL5A1, CALML3, MZB1, POLL, ORAI2, ATP4A, POMT2, RAD51D, ACVR2A, NPHP3, DNM1L, HNF4A, CCL28, DGKK, SOAT1, CACNG4, CCP110, SRSF6, MAPKAPK3, GPR65, ACVR2B, HLA-DRB5, ACOT7, NRXN2, TRAFD1, CENPQ, MAP1B, MS4A1, PRPF31, GGCX, CYFIP2, RAD21, FBXL3, FAR1, IL21R, ATM, ITPA, DUSP10, MTHFD2L, BST2, RETREG1, ANO1, ATP1A2, PSMD12, SPA17, CENPN, REG3A, MGST2, CLSTN1, RNF220, CYP7B1, RTN4RL1, RFFL, MEIS2, ADCY5, PLN, FABP2, KCNQ1, TMEM33, DCDC2, UBE2V1, ZMYND10, CHRM3, HCRT, UTF1, THBS1, PLCH2, P2RX4, AGXT2, ARRB2, SMARCA4, RHOJ, RBCK1, ELOF1, KIAA1217, HNRNPD, ISY1, PPT1, ZACN, VIM, STAMBP, GNG12, SLC39A10, TCIRG1, IL2RG, NPR2, POT1, DMD, PPM1B, IGF2, DLG2, FFAR3, SYNJ2BP, DYNC1I1, RHOQ, RAD51B, FOXC2, SCP2, PRKAA2, NT5C, PHB1, ULK1, PLCD4, TRIM37, INTS14, APOA5, CPE, PITPNB, CALR, CALM2, CNOT9, MVD, CYSLTR2, DDB1, DHCR7, BARD1, DENND1B, GOLGA8H, GRIK3, VSTM2A, DDAH1, PIGG, CHMP7, KIF5B, MYD88, USP27X, PRKAA1, MLYCD, SPRR2F, HSPA1A, DYNC2I2, ARF1, FLOT1, IRF1, ISG20, CUL4B, BAK1, IFNL1, IRF3, OTX2, CD8A, CYP11B2, DDX5, TBC1D20, MAML2, RGS16, RUNX2, AHCYL1, HAP1, PAPSS2, TEN1, LRP6, MPI, SFRP5, MRE11, CLSTN3, TRPV5, CLDN9, CCL14, HYOU1, SAFB, IL2, CKLF, LRP2, EEF2KMT, CRY1, SLC2A8, HSPA1B, CT45A9, SCT, S100A10, GRM7, POLD1, HRC, CRLF3, CDK4, MAD1L1, SCARB1, RAB32, GAR1, D2HGDH, BSCL2, CSN2, TAGLN, AGXT, NKX6-2, VPS11, SLC27A2, UGT1A7, EXOSC4, AGRN, GRHL1, POGZ, RAB3GAP1, MAOB, TRPV6, STX16, REST, COPG2, COL1A1, SLK, SOX6, RAB25, CPS1, SLC22A3, SOX5, NUMB, HYAL3, CEP192, MYBBP1A, MAML1, BCL2L1, SMG1, GEMIN7, SSU72, VANGL2, ALDOB, ACAT1, DDR2, DACT1, TRPS1, PIGM, FBL, TLR6, CYLD, PCDHB1, SLC19A3, WAS, CNOT7, POLR3H, MRNIP, WNT16, CCL4, SPATA18, TAX1BP1, CDH17, OR4C15, CYP3A5, TSPYL5, CTSS, QSOX1, STIM1, CACNG2, IFT20, CAMSAP1, SOS2, ALPK3, INSR, TMEM129, MAN2B2, HPD, AIFM1, VAV3, INSL3, PKP2, CD6, HEY2, LAMB1, PNLIPRP2, FES, TNFSF11, RARB, MAL, COPS4, CNTN4, WNK4, LY6E, PACSIN3, PHIP, SP100, IL12B, SLFN11, ALOX15, NUP58, PSMC2, MAPK12, KCNS2, ARFIP1, NOD1, FXYD7, NET1, NPR1, PF4, TBC1D23, GCLC, HDAC6, ACSF3, PIK3CA, MAPKAPK2, CLK2, MUC1, ASPA, UBE2N, COL8A1, CYP27A1, ATF2, ATP5MF, LPIN2, ADCY4, DIS3L2, TTBK1, PXMP2, KBTBD8, SHC1, CCNT1, GYG1, TUBA8, DMKN, GK3, DSC2, ZNF675, ATR, BMP2, PSMD14, PEX13, MRPL30, ASAH1, ATF6B, PPP2R5B, SKI, TNFSF4, CXCL2, MAP10, LARS1, ACSM2B, RNF34, PCGF2, CD40, PFN1, DDB2, POP1, CAMK2D, SCN2B, TLR3, DDX39B, INSL6, MT-ND3, RNF185, WDFY1, EEF1D, KLF2, UGP2, MEGF8, STT3A, POC1B-GALNT4, SKAP2, POLR2K, GPM6B, TARS1, UGT1A8, RPS27A, MTMR2, LAMTOR1, ABRAXAS1, SUB1, SEPHS2, SBNO2, CALM1, HIP1R, OR6T1, NOS1AP, PTPN9, PPOX, SUN5, ATP6V0D1, PIBF1, SOS1, TBXAS1, SIRT4, TPT1, NECTIN2, AGO1, THRSP, NHP2, ULBP2, RDH10, GALNT1, ADARB1, PI4KB, SUV39H1, ZNF16, MFN1, TUBGCP4, KLRK1, KLRF2, HCAR2, HNRNPA2B1, KLKB1, SUCLG2, PDCD1LG2, HIKESHI, BCL2A1, CEP250, SFN, ADRB2, PLSCR3, CATSPER3, RBPJ, MESP1, LCP1, PLXNB2, GJC3, ZMYND11, PCDHB4, PCK2, OAZ1, FOLR1, ANG, NEURL2, UBB, HES1, IKBKB, NOG, GAPDHS, ITGAV, RFX6, IL23A, ROCK1, JAK2, FPGS, TAOK3, PLIN5, FGF23, PYDC2, SHOC2, TNRC6B, C4BPB, IRF8, SFRP2, ARPC3, ATF3, ECM1, LOC102723475, EXOC1, SLPI, HAT1, MDFIC, CRK, EP300, ADH6, INPP5B, SLC25A21, CDH1, ATP6V1D, KRAS, VKORC1L1, CLEC4E, FAP, METAP1, ALDOA, FOXC1, CLCN5, PHACTR1, USP30, IGF1, KARS1, DDAH2, EGR3, ABRA, EZR, FMR1, ATP5IF1, PAFAH1B1, HAVCR2, IL31RA, THY1, PTPN23, PER2, PAK1, HPGD, LSS, KDM6B, SLC26A4, PTH, TRMO, IL6R, MTMR9, GYPA, IFNB1, SPRTN, ABCG1, DTL, NKX3-1, TFF2, SLC2A9, KANSL3, TNIK, ZP3, EXOC3L1, XCR1, CYP2A13, SEMA3C, ADCY2, RNF222, TUBA1C, LEP, KAT2A, SLC51B, NIPBL, BMP10, VPS35, SHKBP1, GALNT18, NRP1, STRA6, FLT3LG, RAN, ITLN1, MXD1, TRAM1, PNRC1, PDHB, UQCR11, CEP89, ZYX, NDUFS4, TDRKH, NOTCH1, POLR3A, PTTG1, WNT1, UMPS, SDC1, PSMC1, TANK, PMPCB, SLC25A14, SMPDL3B, SIX4, BMP6, PSMC5, CSPG5, TAL1, SNCA, LRRC8E, ADRA1D, KCNJ18, PSMD10, APOC3, MDM2, FGF20, GPD1L, SULF2, CTNND1, CXCL13, SETD2, MAN1A2, NEU1, DCSTAMP, SPDEF, ARF4, SMARCB1, RHOC, CHMP4A, PARP10, RRM2B, DAB2, SLC9A6, SKIC8, PPA2, MIEF1, B4GALT1, GBA1, CLU, RYBP, RPL29, FBP1, OPA1, HCN4, PPIE, TLR9, RBBP8, RBP1, RMND1, CEMIP, DLG5, PIK3R5, BRD7, TERF1, C4B, LY6H, CROT, SLC46A1, SCN8A, CCDC125, PDE3B, CATSPERD, SMO, THEM5, BPNT1, RAPGEF3, EPHA4, CNGB1, XCL2, SEMA3G, MPV17L2, PRL, SERBP1, PCSK9, TRIB2, BPI, CDK2AP2, CNOT8, CXCL12, SLC22A10, SLX1A, PSME2, TRIM14, APPL1, CSF2, ACAA2, MCC, CPAP, KCNH2, KCNK3, PRDM5, CCDC88A, GJC2, DEGS2, AQP7, ZDHHC20, MT1M, OR4C13, HSPA13, ZPR1, AJUBA, ERCC4, RANGRF, POLE2, CDH9, ITGA10, FAAP24, KDR, LATS1, BANF1, ZC3H12A, SARNP, MDFI, SPDL1, POLA1, GSTZ1, CD28, CD207, ROCK2, FOXA2, ERVW-1, MSR1, DACH1, CHSY1, EEF2, SEC24D, ZNF236, FZD10, FAM20B, EXO1, PPFIA1, WRAP53, TAF1, PPIB, PFKL, GLA, DDX28, PKN2, ZNF502, ABL2, FOXP3, CHMP4B, ENPP2, SLC51A, GPSM2, ARL2, SAXO6, MAP3K11, REG3G, SRSF5, SOX9, RAMP3, LGALS3, SPPL2B, RUFY3, PTPA, ASAH2B, PNPLA5, GPR183, POLR3F, SYT9, NRG4, PSMC4, FXYD4, SGK3, RELA, STX5, NUP205, ROS1, OGT, CLMP, CD27, MAML3, DIO2, STMN2, SAMD3, CPEB4, DYNLT1, AKT1S1, ERN1, FAS, TBX20, DGKA, S100A9, BMPR1A, NUDT15, MRPS2, BID, MAP3K10, RPS28, CRLS1, TEK, STX1A, SPACA3, MTMR1, MVB12A, PPARG, DAG1, DRC4, OPRM1, H4C1, NIBAN2, ANKLE1, AZGP1, ORAI1, GHSR, FAXDC2, CIAO2B, SCGB2A1, SLC25A35, RPS13, BCL2, STX17, SEC61B, EEF1AKMT2, AKT1, LPXN, CDA, MT1F, AGTR2, CDC16, KIF2C, EPS8L2, ALS2, TRIM32, CT45A7, CCL2, DMAC2L, FTCD, GTF2H5, ATP2C2, LAT, TMEM161A, RAB3GAP2, ANGPTL3, RPL26, IFNG, CENPK, INHA, PPP3CB, RCOR1, LRRN1, VIP, AKAP6, CHRNB1, MYLK2, VPS29, NF2, ZFP36, ADAM15, TRIM16, DECR2, MYH6, MTPN, CDK9, PREX2, ID2, ISCU, TNF, SOX4, BCAN, AVP, PON3, CNEP1R1, POLE4, YWHAG, ITGA11, MTM1, RALB, SFRP4, PRKACB, CHMP5, FXYD5, ABCC6, PAM, CD55, MYH9, HAS1, TCTA, GSK3A, AMELX, HOXD8, SLC30A10, CYP2R1, CCDC40, PPP1R15B, MMP12, CASP7, NCF1, GORASP1, FEZ1, ALDH3A1, AGO4, LGALS8, CHMP2A, BCOR, CEP41, TBC1D24, CDC27, RAD50, RELN, APBA3, MCM10, AXL, NDEL1, PSME1, RAB40C, EGFR, PIK3CB, ST3GAL4, DIABLO, TAT, XRN1, HLA-DPB1, RBMX, MAPK15, ASB2, STUB1, POM121L12, MT1E, NLGN2, UBE2S, GLP1R, FABP9, NDST1, TAOK2, RGMA, TMIGD3, ADAM19, MAGEA3, CDK2, POLR3K, LEF1, PFN3, NEUROD1, TFCP2, CEP57L1, EPHA2, PTPN3, NFKBIA, MTMR4, OR56A4, GPR161, PIF1, WAPL, EXOC6, MTHFD1L, HIPK3, KCNH1, GCDH, SURF1, LLGL2, HCN1, HRH4, TULP1, EHHADH, MYADM, MMAA, POLE, LGALS9, CD46, RIMS2, PEX16, KNTC1, DDIT3, CDC37, DNAJC7, LONP2, KANK2, UBA52, ANK3, CTRC, INSM1, IRF7, TLR7, SLFN14, TWF2, MYF6, CNOT1, NFIB, SLC26A8, RAF1, HCK, SLC67A1, SNX9, SPRY2, GGA2, B4GALT5, ADM, OSBPL10, PIGN, NR4A2, FAT2, NPC2, MYO1C, NOD2, FCN3, ITPR3, PFN2, CERS1, SLC10A3, BLM, AHR, LACTB2, CCDC22, LPCAT1, KCNJ14, CHMP2B, DACT3, CPEB3, KYAT3, JAK3, HEXA, MRPL19, DYNC1H1, SLN, BAX, CATSPER1, EPS15, TIPRL, PHB2, ANLN, RBX1, PHF19, PLSCR1, FSCN1, ARAF, TBC1D26, IL22, FGFR2, ERLEC1, FGF10, PI4K2A, PRKD2, NUDT17, STXBP3, CHPT1, MADCAM1, ITGA6, FEZ2, ZNF35, MDM4, MAPK11, RACK1, MEX3B, RAB5A, RSPH1, SETD5, APOH, PRKG1, DHDDS, ZFPM2, CAMK2G, GUCA1B, TUBGCP6, FGFR1, RGCC, MAPRE1, NME1, RHNO1, LBP, FAM3D, KPNB1, GPHB5, DKC1, IL7, LIF, MMP24, PLXNB3, PRDX5, ACOD1, SCD, DDX39A, STRN, NPPA, ATF4, SNRPB, CRHR1, ARTN, APOE, APOC2, AGO3, IFT88, PKIB, GTF2B, PID1, GTSE1, OPTN, NSMAF, MTF2, SCN10A, IL23R, GDF2, COPS8, HOOK1, PIWIL1, PCBP2, HLA-DRB1, CDIP1, NKX2-5, VIL1, HMGA2, RS1, ADGRB1, AKAP11, CD209, OTUD7A, CD81, TAOK1, SPRR4, CLN3, TRABD2A, SULT2B1, MARK2, DCLK2, ARID4A, CARD16, MAPK10, TGFBR1, MOV10L1, AKR1B15, B4GAT1, ESRP2, CD40LG, AP3M1, LRP1, SERINC1, NF1, HRH3, PLCB1, ZNF358, AKT3, OAS3, PRDM2, TARDBP, CREB3L1, SCIN, ATOX1, UQCR10, HOGA1, TNFRSF1A, IFITM3, ADCY10, RPL22L1, LCE4A, CUEDC2, MIXL1, ADRA1A, UBE2K, ETF1, IRS1, CDK17, CNGA1, RALA, SEMA3A, SELENOT, CCND3, PAFAH2, NHLRC1, RETSAT, SARS2, MYH7, TRPM2, ST3GAL3, LHX1, MAD2L1, OLFM1, DLG4, ATG4C, ATP8B1, PTPN4, MXRA8, IL6ST, H2BW1, INS-IGF2, CCDC8, SPRED2, CRH, TSPO, CHD1, CLASP1, SEMA3E, PTPRN, IL1A, SLC1A7, NLRP12, FGF13, WNT11, TNRC6A, CD7, SPOPL, SCN4A, ID1, TRPM4, AMACR, ADAM9, IL17F, GIPC1, CEP72, PSMD11, RHCG, VPS4B, TFAP4, DLGAP5, IFITM2, CUL4A, YAP1, TRIM6, EIF4G1, GRIN2A, TMEM107, TECR, PKP4, GNG3, PLK1, PET117, KCNE1, TAS2R8, C5AR2, SCYL2, MGLL, PSMA8, DET1, CXCL1, ALOXE3, SEMA3D, FXYD1, GPX8, BCAS3, MBP, MSRB1, EPHA3, MAVS, DLG1, TRMT6, COX6B1, CPNE6, PTPRS, APH1B, SPTSSA, ALPI, KCNG1, SQLE, MAP1LC3B, SLC25A38, B3GNT8, RAB29, NUDT18, CDK7, ATG4A, LAMTOR2, TNFAIP3, PIK3R3, DDX3X, RIMBP2, IRAK2, MCU, CRB3, IDE, HPGDS, ARHGEF5, FER, RICTOR, PLCE1, SPO11, ADCY1, AURKA, IAPP, KIAA0586, TP63, ZFYVE28, ENPP3, GRIN2C, SOD1, AGTR1, GABRG3, GTF2H4, FGD1, CCNK, ITPR2, AUH, GSK3B, MICU2, CTH, RAD9B, CRCP, ATP4B, TOMM20, SLC9A3, ACVRL1, DEPDC5, KAT6B, CALY, CDC42, MYL9, SLC2A6, UBE2L3, CASS4, MET, HGS, SKAP1, ACHE, CNIH1, CYP4F12, IFITM1, H2AC25, CANX, DLX1, PTX3, SYT10, CHCHD5, GCK, MYF5, NOX1, ERP29, SYAP1, FXYD2, SETMAR, COQ8B, PRKCG, RIDA, PIAS4, CDC42BPA, CRIPTO, NUP35, KPTN, CDK6, PAXIP1, PAK2, BEND3, APOBEC3C, ENPP6, LIMS1, TUBB2B, FABP1, PVR, TMEM87B, COL12A1, PXYLP1, JAML, CLCF1, RAD51, PARK7, DPEP3, RRAGC, CCT7, ABL1, AMTN, PDCD4, MYOC, SLC25A37, INTS8, SHMT1, ATP2C1, VPS25, PKD1, MRPL16, ATG2B, MYO3B, PRKACA, FXN, SLC25A36, NDUFS6, RPL27, SRSF10, CD4, ESRP1, BBC3, CSF1, NOTCH3, S100A8, IL5, BMPR1B, TYRO3, MAU2, SIK2, CEP83, HNRNPF, TEX19, EEF1E1, MAIP1, CDKAL1, PIKFYVE, GSTA3, LRRC3C, MAD2L2, CASQ2, TENM3, CNOT3, PLPPR1, IL9, NLRX1, CCN5, TEC, APOL3, SERGEF, RAD51AP1, BPNT2, SPRY1, TMPRSS6, GTPBP4, WASF2, CYCS, TNFRSF21, PRCP, ACOT2, PRKN, CRP, BOP1, SEMA4D, SMCR8, TWNK, MYL4, COPS5, CRHBP, HTT, SF3B4, ATP7A, ERCC3, AQP8, SRC, NR1H4, VPS4A, ATP1A4, GREM1, IREB2, ATP2A1, LRRC52, SRSF3, FBN1, SFPQ, ARPC5L, KYNU, CALM3, UBE2D1, CCS, TAPBP, NRK, HSP90B1, SNW1, TMX3, SNIP1, WDR82, RPS19, NLGN3, CDKN1B, AZIN2, DHX33, NRIP1, ST3GAL2, OTUD3, APEX1, RNF5, KAT7, SLC25A33, DOK7, FCGR2B, GC, ERCC1, PDGFB, CD177, PPIC, S100A13, IL12A, RAMP2, ADTRP, ETNK2, SMG7, ANKRD2, TCHHL1, PAX8, TLN1, SEMA7A, SHH, SLC18A1, TNNI3, LAMTOR5, ZFPM1, ITGB1BP1, NUP93, TNNT3, GALNT12, GYG2, ZC3H11A, GH1, SQSTM1, LOC102724971, IRS2, SARM1, GPRIN1, RAB18, PSMB11, TRIM15, BMP4, PTPRC, MAB21L2, DPEP1, SH2D2A, ADCY9, ASS1, FOXP1, KANK3, PRKAR1A, THRAP3, EXT2, PTEN, BMP5, POFUT1, NTMT1, TGFBR3, MTNR1B, CMKLR1, ELMO1, CCDC62, PDGFD, UQCRC2, APC, SYCE1, PLA2G10, CHEK2, SHANK3, HOOK2, NUP54, CLCN7, SLC7A2, NODAL, NUSAP1, LTF, TPH2, PDLIM1, SLC7A9, PTGES3L, PPIF, BPIFB1, DENND5B, SLC26A6, HDGFL3, NOTUM, MOCS1, CDK13, SPART, FKTN, MAPT, TRIM54, LEPROT, LIPI, UBE2B, PLXND1, RAB17, CXCL8, TAF5, MSTN, CCR5, PCDHB6, CHST3, EFHC1, SASH1, DRD2, EHD4, CTAGE8, IDUA, HEYL, PGLYRP1, USP36, CCR7, RCC1, SFI1, MYL3, WNK3, STS, HASPIN, NPRL2, PDE7B, CFTR, CASP3, SYNPO2L, SCX, TRIM13, CDK14, FLT1, MTFR1, PSMD13, CABP1, SERPINE1, FYN, RET, MAPK1, CRLF2, UBE2D3, LRP4, BHMT, POLR3G, PDE2A, EFNB2, SIX3, GUSB, PRTN3, RIOK3, PNPLA2, H1-0, CLC, COL3A1, IL20, NGEF, RAB15, SMOC1, CYP1A1, DMAP1, TENM1, GOLGA8R, RAPGEF2, VN1R3, FADD, CHFR, AGAP6, MARCKS, HTR2C, AMER1, EPO, BBS7, ATP5MC2, ANP32E, GPER1, PAF1, TENT4A, ANKRD53, RBP2, WNK2, CATSPER2, APP, MAPK8IP2, HPRT1, LARGE1, APOA1, SLC8A1, MC4R, UBXN1, SOCS3, ACAT2, ZNF831, TBC1D5, CEACAM5, ALDH6A1, CHST5, TERF2IP, ALOX15B, CDK1, CHPF, CD36
